Paper: PMC4301735
Source: Rummagene, which extracts columns of genes from supplementary tables. Genes are given as human symbols even where the study used another organism, and not in the table's order.

Column: v1.xml-Table_1-Gene_symbol
Genes (11): ASMTL NQO2 CYP1A2 AANAT MTNR1B ASMT CRYBB2 MTNR1A H2BC14 GPR50 PNO1
